Paper: PMC12289854
Gene lists read by software from the paper's tables and supplementary files (Rummagene). Names were converted to human gene symbols, whatever the organism studied; row order is not kept.

Column: 535_2025_Article_2253.nxml-Table_2-Unnamed_0
Genes (9): ATM BRAF BRCA1 BRCA2 ERBB2 FGFR1 MDM2 PALB2 PTEN
